Gene lists read by software from the paper's tables and supplementary files (Rummagene). Names were converted to human gene symbols, whatever the organism studied; row order is not kept.

Genes (183): ABCA1 ABCA5 ABCA6 ABCA9 ABHD17C ADGRV1 AHNAK AIF1L AKR1B1 ALK ANKRD44 ANO4 ANO7 ANXA4 APELA APOD ARK2C ATP8B3 AXL B4GALNT1 BBOF1 BEX1 BEX2 BMP6 BRICD5 C1QL1 C1QL2 C9orf40 CCDC80 CD82 CDCP1 CHST3 CIART CIB2 CLCN4 CLDN1 CLIP4 CNN2 COL28A1 COL4A2 COL6A3 CORO2A CORO2B CTSK CTSS CYP1B1 DDX25 DGKK DOK1 DPYSL4 DRD1 EVX2 FAM162B FAM227A FBXL17 FGF12 FOLH1 FRMD4A FSD1 GAP43 GASK1B GBP2 GJC1 GLI1 GNG7 GRIN1 GRIP2 GRTP1 GSTM3 H4C13 HIVEP2 HOXC13 IGSF21 IL21R INPP4B ITPR2 JAM3 KLF13 KLF2 KLHDC7B KRT10 KRT40 LAMB3 LBH LFNG LIPH LMTK3 LOXHD1 LRFN5 LRRC32 LRRK2 LRRN4CL LSAMP LYNX1 MAFB MAMDC4 MATN2 MBNL2 MFSD6 MICAL2 MORC1 MPND MPZ MT1H MUC19 MYH15 MYO1D MYRF NALF2 NECTIN1 NES NFAM1 NLRP2 NPL NRGN NSG2 NUAK1 OAT OMA1 OR4E2 PAK1 PCDH8 PCLO PDYN PELI2 PFKFB3 PHEX PITX1 PLAU PNCK POU5F1B PPP1R3C PRAME PRKAB2 PRKCZ PTPN18 RADIL RAPSN RASAL1 RASL12 RBFOX1 RCOR2 RGS4 RHOB RIMBP3 RIMBP3B S100A4 S100A6 SATB2 SCNN1B SELENOP SIAE SLC16A10 SLC16A3 SLC44A1 SLC4A5 SLC6A8 SMKR1 STRA6 SYNJ2 TBC1D1 THEM6 TMEFF1 TMEM144 TMEM220 TMEM269 TMTC2 TNNT1 TRIB2 TSPAN2 TSPAN8 UNC5A VAV2 YPEL5 ZDHHC22 ZMAT4 ZNF221 ZNF560 ZNF626 ZNF737 ZNF843 ZP3 ZSCAN20
Column: 13046_2024_3093_MOESM1_ESM.xlsx-control_vs_doxorubicin_magrolim-ID

Genes (376): ABCA8 ABCC3 ACOT7 ACOX2 ACTG1 ADA ADAM19 ADCK2 ADPRH AEBP1 AKR7A2 AKR7A3 AKR7L ALPK3 AMY2B ANGPTL2 ANKH ANKRD36 APEH APRT ARHGAP11B ARL17A ARMCX2 ASIC4 ASNS ATP13A2 AURKC B4GALNT1 BAK1 BCL2L15 BGLAP BMAL2 BOK BOP1 BSN C19orf18 C1orf116 C2CD4A C8orf88 CACNA1B CACNA2D4 CACNG8 CALML4 CAMK1 CAP2 CAPN12 CASP10 CASZ1 CAVIN1 CBR1 CCDC102B CCDC17 CCDC33 CCT6B CD320 CDKN1A CDNF CDS1 CEACAM19 CELF5 CES4A CFAP58 CH25H CHD2 CHST6 CIDEB CLDN4 CLIC1 CLU CNTN3 COL2A1 COL6A3 CORO2B CPNE1 CPS1 CRLF1 CX3CL1 CYFIP2 CYP1B1 CYP2E1 DDAH1 DHCR24 DKK3 DMTN DNAJC5G DRC5 EBLN2 EFCAB5 EFEMP1 EIF2S3B ENDOD1 ENDOU ERBB2 ERCC5 ERICH6 ESYT1 ETV4 ETV5 EVA1A EVPL EXD2 EXOC3L2 EXOSC4 FAM110D FAM131B FAM174C FAM194C FAM229A FCER1G FGF12 FGF22 FJX1 FKBP4 FSBP FSCN3 GLI1 GNAZ GOLGB1 GOT1L1 GPAA1 GPC1 GSTM2 GTF2IRD2 HBEGF HEXB HGH1 HMOX1 HPX HR HRH1 HSD17B2 HSPA1A HSPA5 HSPA8 HSPB1 HYAL3 HYOU1 HYPK IFITM10 IFRD2 IGSF8 INHA INPP1 INPP5J IRF6 ITGA4 ITGA5 KCNB2 KLHL3 KRT18 KRT20 KRT32 L3MBTL2 LAT2 LCNL1 LDLRAD4 LGALS4 LIPH LLGL2 LPAR5 LPCAT1 LRG1 LRRC46 LRRC4C LRRK2 LRWD1 LTB4R LY6G5B MAB21L3 MAGEB2 MAK MANF MAP6D1 MAPK8IP1 MAPK8IP3 MATK ME2 MEFV MEGF6 MEIS1 MID2 MISO1 MMP1 MMP16 MON1A MRM1 MT-ATP6 MT-ATP8 MT-CO1 MT-CO2 MT-CO3 MT-CYB MT-ND1 MT-ND2 MT-ND3 MT-ND4 MT-ND4L MT-ND5 MT-ND6 MUC20 MYO15A MYO15B MYO6 NAPRT NBPF11 NBPF14 NBPF19 NBPF26 NDUFAF3 NDUFV2 NHERF1 NHLRC3 NID1 NNMT NOCT NPAS2 NPIPB3 NPIPB4 NPIPB5 NPR1 NPTX2 NRXN2 NT5E NXPH4 OCLN OGA OR4E2 OVGP1 P2RY11 PADI3 PAQR6 PAQR8 PAX5 PBLD PCBD2 PCSK9 PDCD4 PDGFD PDIA2 PDIA4 PECAM1 PERM1 PEX6 PGAP6 PHF21B PHKA1 PHLDA2 PHLDB2 PILRA PIM2 PIR PKNOX2 PLA2G3 PLA2G4B PLAT PLBD1 PLIN5 PLPP2 PLSCR4 PMEPA1 PMP22 PNISR PNP POLD2 POLE4 POLR3GL PRRG4 PRSS23 PRSS27 PSD2 PSD3 PTPN3 PTPN7 QPCT RASGRF1 RBFOX1 RGS19 RHBDL1 RIMBP3 RIMBP3B RINL RNF125 RNF133 ROGDI RP1L1 RRP7A S100A10 S1PR3 SAPCD1 SAXO4 SBSPON SCART1 SCGB2B2 SCN1A SDF2L1 SELENOM SEMA3B SEMA4F SEMA5B SEMA6B SERPINE1 SERPINH1 SERTAD1 SH3TC2 SKOR1 SLC16A10 SLC16A12 SLC16A13 SLC25A11 SLC25A19 SLC25A4 SLC27A4 SLC33A2 SLC35E4 SLC38A4 SLC39A14 SLC52A2 SLC7A7 SLC9B1 SLCO4A1 SLITRK1 SLITRK3 SMAGP SNPH SORL1 SOSTDC1 SPMIP6 SPR SPTBN4 SQSTM1 STAC STAC3 STAMBPL1 STX1B STYXL1 SVEP1 SYNGR2 SYT12 SYT4 TEKTIP1 TGFB2 THY1 TLR5 TLX2 TMC6 TMCC2 TMEM147 TMEM154 TMT1B TNC TNFRSF12A TNFRSF13C TP63 TPM1 TRIM47 TRIM54 TRIM69 TRIM9 TTC32 TTC34 TWF2 TXNIP TYRO3 UBASH3B UCHL1 UGT3A1 UPF3A UPP1 VWA3A WDR77 YJEFN3 ZAR1 ZC2HC1C ZIM2 ZNF441 ZYX
Column: 13046_2024_3093_MOESM1_ESM.xlsx-control_vs_magrolimab-ID

Genes (35): ABCA6 ADGRA1 AIF1L ALK C1QL2 CHST3 GAP43 HOXC13 HSD11B1 ID3 IL21R KLF2 LFNG LOXHD1 LTB4R LYNX1 MLYCD MT-CO2 MT1H MYO1D NRGN PCDH8 PFKFB3 PLAU POU5F1B RGS4 RHOB RIMBP3 RIMBP3B SERPINB2 SYK TTC9 UNC5A ZNF626 ZP3
Column: 13046_2024_3093_MOESM1_ESM.xlsx-doxorubicin_vs_doxorubicin_magr-ID

Genes (158): ABCA1 ABCA7 ABCG1 ACOT7 ADGRB1 AKAP12 AKR1B1 AKR7L ALDH1L2 ALPK3 ANKHD1-EIF4EBP3 ARHGAP24 ARSA ASNS ATF5 B4GALNT1 C19orf18 C3 CACNG8 CCDC167 CCDC22 CCDC62 CCT6B CDKN1A CDNF CDS1 CEACAM19 CFAP263 CFD CLPB CMKLR1 COL4A1 COL5A2 CORO1A CORO2B CRELD1 CRLF1 CTSS CYFIP2 DERL3 DNAJC5G DOK1 ENDOD1 ENDOU ENO2 ERICH6 EVX2 FAM194C FAM3C FCHO1 FDXR FGFR4 FNDC10 FOXD2 FSD1 FSTL3 GTF2IRD2 HID1 HPX HSPA1A HSPA1B IGSF9 IL32 INPP5J ITGA5 JAG2 KIF13B KRT40 KYAT1 L3MBTL2 LIPH LPCAT1 LRG1 LRRC45 MAB21L3 MAK MAMDC4 MAP3K8 MAPK8IP1 MAPRE2 MEFV MMP17 MT-CYB MT-ND1 MT-ND5 MT-ND6 MTURN MUC1 MUC20 MXRA8 MYO6 NPIPB3 NPIPB4 NPR1 NPTX2 NRGN NUPR1 OPTN OR4E2 OTUB2 PAK1 PARM1 PCDHB4 PDIA2 PECAM1 PELI2 PEX6 PFKFB4 PHEX PIK3CG PIR PLBD1 PLEKHH1 PSD3 PTPN18 PTPRK RHBDF2 ROGDI RTN4RL2 SCUBE2 SDF2L1 SEMA4F SEMA5B SGPP2 SH3TC2 SLC16A9 SLC35E4 SLC38A4 SLC39A11 SLC39A14 SLC7A11 SLC7A7 SLITRK1 SNPH STON2 TCEAL1 THY1 TIGD1 TLR7 TMC6 TMCC2 TMEM170B TNFRSF13C TNFRSF9 TNK2 TNNT1 TP63 TPM1 TRAM1L1 TRIM54 TTLL6 TWF2 TXNIP UNC13B WNT10A ZBTB8A ZIM2 ZNF560
Column: 13046_2024_3093_MOESM1_ESM.xlsx-doxorubicin_vs_magrolimab-ID

Genes (1494): A3GALT2 ABAT ABCA1 ABCA10 ABCA12 ABCA5 ABCA6 ABCA9 ABCG1 ABHD17C ABLIM2 ABTB3 ACACB ACD ACOT11 ACOT7 ACOX2 ACP2 ACSF2 ACSM3 ACTG1 ADA ADAM19 ADAM32 ADAMTS10 ADAMTS16 ADAMTSL5 ADAP1 ADAT2 ADAT3 ADCK5 ADCY1 ADGRA1 ADGRB1 ADGRG7 ADHFE1 ADISSP ADORA1 ADORA2B ADRA1D ADRM1 AEBP1 AGPAT1 AHSA1 AIF1L AIP AK7 AKAP12 AKAP3 AKR1B1 AKR1B10 AKR1C3 AKR1E2 AKR7A2 AKR7A3 AKR7L ALDH18A1 ALDH1B1 ALDH1L1 ALDH1L2 ALDH2 ALDH8A1 ALK ALOX15B ALPK3 ALS2CL AMER2 AMOT AMPD1 AMY2B ANGPTL2 ANGPTL4 ANKAR ANKHD1-EIF4EBP3 ANKRD13B ANKRD30BL ANKRD36 ANKRD36C ANKRD49 ANO7 ANO9 ANXA6 AOC2 APAF1 APBA2 APEH APOD ARAP3 ARC ARFRP1 ARHGAP24 ARHGEF25 ARL17A ARMC2 ARMC6 ARMCX5 ARPC1B ARRB1 ARRDC3 ARRDC4 ARSA ARVCF ASF1B ASIC4 ASNS ASPRV1 ASRGL1 ATF5 ATG101 ATOSA ATP1B2 ATP2B2 ATP5F1D ATP8B3 ATPSCKMT ATRNL1 AURKC AXL AZGP1 B3GAT1 B4GALNT1 BAALC BAG2 BAIAP2L1 BAK1 BANF1 BARX2 BBOF1 BCAP31 BCAR1 BCHE BCKDK BCL2L12 BCL2L15 BCL6 BCLAF3 BCS1L BEND5 BEX1 BEX2 BGLAP BICDL2 BIK BIN1 BIRC3 BMAL2 BMP6 BMPR1B BNIP3 BOK BOP1 BRAF BRI3BP BRICD5 BSN BTN3A2 C10orf67 C18orf54 C19orf18 C19orf44 C1QL1 C1QL2 C1R C1S C1orf116 C1orf50 C20orf204 C22orf15 C2CD4C C3 C6orf141 C6orf163 C9orf40 C9orf72 CABLES1 CABLES2 CACFD1 CACNA1A CACNA1F CACNA1I CACNB3 CACNG5 CACNG6 CACNG8 CALM3 CALR CAMK1 CAP2 CAPN12 CAPN13 CAPS CARD11 CASZ1 CATSPERG CAV2 CAVIN1 CBARP CBLN2 CBR1 CBY1 CCDC142 CCDC146 CCDC167 CCDC17 CCDC170 CCDC191 CCDC22 CCDC28B CCDC61 CCDC62 CCDC71 CCNF CCT4 CCT6B CD276 CD320 CD4 CD6 CD79A CDC20 CDC42EP2 CDC42SE1 CDC42SE2 CDH12 CDH20 CDH26 CDH4 CDK2AP2 CDK4 CDK5 CDK5R2 CDK6 CDK8 CDKL5 CDKN1A CDNF CEACAM19 CEMIP2 CENPC CENPM CEP112 CEP41 CEP72 CERKL CERS6 CFAP210 CFAP263 CFAP58 CFAP69 CFP CGAS CHD2 CHGB CHID1 CHL1 CHMP4A CHST2 CHST3 CHST6 CHST7 CIART CIB2 CILP2 CIRSR CISH CITED1 CLCA1 CLCN4 CLDN4 CLDN5 CLEC11A CLIC1 CLIP4 CLPB CLUL1 CMKLR1 CMTM7 CMYA5 CNBD2 CNMD CNN3 CNPY3 CNTN3 CNTN6 CNTNAP2 COBLL1 COCH COL27A1 COL28A1 COL2A1 COL3A1 COL4A1 COL4A2 COL5A2 COL7A1 COLEC11 COLEC12 COMMD5 CORO1A CORO2A CORT COTL1 COXFA4L2 CPEB2 CPLX2 CPNE1 CPOX CPQ CPS1 CRACD CREB3 CRELD1 CRELD2 CRIP2 CRLF1 CROCC2 CRYGS CSKMT CSMD2 CSRP2 CTBP2 CTRC CTSS CTU1 CTU2 CUEDC2 CUTA CXCL10 CXXC5 CXorf38 CYB5A CYFIP2 CYLD CYP2E1 CYP3A5 CYP46A1 CYP51A1 DALRD3 DAPK2 DAPL1 DARS2 DAW1 DCAF16 DCN DDAH1 DDIT3 DDX25 DDX47 DENND2C DEPDC7 DERL3 DHCR24 DHPS DHRS3 DHRS7 DKK3 DLK1 DLL1 DMAC2L DMGDH DMRTA2 DMTN DNAI7 DNAJB1 DNAJC5G DNALI1 DNHD1 DOCK2 DOCK3 DOK1 DPAGT1 DPF1 DPH5 DPY19L2 DPYD DRAXIN DRC5 DRD1 DRP2 DSCC1 DTWD1 DUSP5 DYNC2I2 DZIP1 EAF2 EBLN2 EDA EDARADD EDN3 EEF2KMT EFCAB5 EFEMP1 EFHC1 EGLN3 EHD3 EHD4 EHMT2 EIF2B2 EIF2S3B EIF4A2 ELAPOR1 ELF3 EML2 ENDOD1 ENDOU ENG ENO2 EPC2 EPDR1 EPHA2 EPHB3 EPHX2 ERCC6L ERICH5 ERICH6 ERMAP ERMARD ERVK3-1 ESPNL ESYT1 ETNK2 ETNPPL ETV4 EVA1A EVX2 EXD2 EXOC3L2 EXOSC4 EXT2 EYA1 EYA3 EYS F8 FAM110D FAM162B FAM174C FAM186B FAM194C FAM227A FAM228B FAM229A FAM76B FAM78A FAM86B1 FANCG FARSA FASTKD4 FAXDC2 FBN2 FBXL17 FBXO36 FBXO41 FBXW12 FCER1G FCGR2A FCHO1 FDXR FEN1 FER1L5 FEV FEZ1 FGF18 FGF22 FGFR4 FHOD1 FKBP10 FKBP4 FLII FLT1 FMO5 FNTB FOLH1 FOXD2 FOXO4 FRMD4A FSCN1 FSCN3 FSD1 FTCD FUOM FXYD5 FZD2 FZD5 FZD8 FZD9 G2E3 GALE GAMT GAP43 GARIN1B GATA6 GBGT1 GBP2 GCNT2 GCNT4 GDF15 GDI1 GEM GFUS GGCX GIMAP1 GINS1 GINS2 GIPC3 GJC1 GK GLDN GLRX3 GLT8D2 GNB1L GNG7 GNMT GOLGB1 GOT1L1 GPAA1 GPC1 GPC2 GPC4 GPHRB GPR137 GPR156 GPR39 GPSM3 GPX1 GRAMD1B GRIN2A GRTP1 GSTM2 GSTM3 GTF2IRD2 GTF2IRD2B GUCA1B H1-1 H1-3 H1-5 H1-6 H2AC12 H2AC16 H2AC21 H2AC4 H2AX H2BC13 H2BC18 H2BC26 H2BC9 H3C1 H3C10 H3C11 H3C12 H3C13 H3C3 H3C7 H3C8 H4C13 H4C2 H4C4 H4C8 H4C9 HAL HBEGF HCRTR1 HECTD3 HEY1 HGH1 HHIPL2 HIVEP2 HLA-DMB HLA-DOB HMGN5 HMX3 HOXB2 HOXC13 HOXD1 HPCAL1 HPX HR HRH1 HSD11B1 HSD17B4 HSD3B7 HSF2BP HSPA1A HSPA1B HSPA5 HSPA8 HSPB1 HSPD1 HSPH1 HTATIP2 HTR1D HTRA2 HUS1B HYAL2 HYAL3 HYOU1 HYPK ICA1L ID3 IER5L IFI27 IFITM10 IFNLR1 IFRD2 IFT74 IGF1 IGFBP2 IGFL2 IGSF21 IGSF8 IGSF9 IGSF9B IL11RA IL21R IL2RB IL4I1 IMPACT ING2 INHA INPP4B INSR INSYN2B IQCN ISYNA1 ITGA5 ITGA8 ITGAM ITPKB ITPR2 ITPRIPL1 IZUMO4 JAG2 JAM3 JAZF1 JMJD4 JMY JOSD2 JUN KAZALD1 KCNA2 KCNB2 KCNC3 KCNG3 KCNH5 KCNIP1 KCNIP3 KCNJ14 KCNJ3 KCNK3 KCNMA1 KCNQ2 KCNT1 KCTD1 KCTD17 KCTD21 KIAA0513 KIAA1549 KIF1A KIFBP KIRREL3 KITLG KIZ KLF13 KLF15 KLF2 KLF3 KLHDC1 KLHDC7B KLHL14 KLHL3 KPTN KREMEN2 KRT20 KRT32 KRT40 KYAT1 L3MBTL2 L3MBTL3 LAMB3 LAMB4 LAMC1 LAYN LBH LCA5L LCMT2 LDHD LFNG LGALS4 LGALS9 LGR5 LIPT1 LITAF LLGL2 LMF2 LMNB2 LNP1 LOC102724594 LOX LOXHD1 LOXL3 LPCAT1 LPXN LRFN5 LRG1 LRGUK LRRC17 LRRC2 LRRC32 LRRC39 LRRC45 LRRC4C LRRC71 LRRC8C LRRN4CL LRTOMT LRWD1 LSAMP LTB4R LTB4R2 LTBP1 LTC4S LURAP1 LY6G5B LYNX1 LYRM9 LYSMD2 MAB21L3 MAFB MAGEB2 MAK MAMDC4 MAML3 MANEAL MANF MAP3K7CL MAP3K8 MAPK12 MAPK8IP1 MAPRE2 MARCKS MAST4 MATK MATN1 MATN2 MATR3 MB21D2 MCEE MCF2L MCF2L2 MCHR1 MCM10 MCM2 MCM7 MCRIP1 MDGA1 MED18 MED22 MEFV MEI1 MEX3B MEX3D MGLL MICAL1 MICAL2 MINPP1 MISO1 MLEC MLLT11 MLYCD MMACHC MMP17 MMP8 MON1A MORC1 MPND MPPED2 MPZ MR1 MRM1 MRO MROH2A MROH8 MRPL12 MRPL54 MSANTD1 MSRB2 MST1 MT-ATP6 MT-ATP8 MT-CO1 MT-CO2 MT-CO3 MT-CYB MT-ND1 MT-ND2 MT-ND3 MT-ND4 MT-ND4L MT-ND5 MT-ND6 MT1H MTCP1 MTG2 MTLN MTNR1A MTURN MTUS2 MTX3 MUC1 MUC19 MUC20 MUC3A MVB12A MVP MXD1 MXRA8 MYBL1 MYDGF MYEOV MYH13 MYH15 MYH3 MYH7B MYL10 MYO15A MYO16 MYO1A MYO1B MYO1D MYO1G MYORG MYSM1 MYT1L N4BP2 N4BP2L1 NAALADL2 NABP1 NAGK NALF2 NAPRT NAT16 NAV2 NBPF11 NBPF12 NBPF14 NBPF19 NBPF20 NCAM2 NCAPH2 NDRG1 NDUFAF3 NDUFV2 NEB NEBL NECTIN1 NEFL NEGR1 NEK10 NES NEXN NFAM1 NGFR NHERF1 NHLRC3 NHSL2 NICOL1 NID1 NKAIN2 NKX2-3 NLRP2 NNMT NPIPB12 NPIPB15 NPIPB3 NPIPB4 NPIPB5 NPM3 NPR1 NPTX2 NQO1 NR2C2AP NR2F6 NR3C2 NR4A2 NRGN NRXN3 NSG2 NSMCE1 NTHL1 NTMT1 NTS NUAK1 NUDT18 NUDT22 NUDT5 NUDT9 NUP43 NUPR1 NUTM2D NXN NXPH4 OAF OARD1 OAT OGA OGN OLFML2B OMA1 OPRD1 OPTN OR4E2 OR8D1 OTUB2 OTUD7A OVGP1 P3H3 P4HA1 PACSIN3 PADI3 PAK1 PALM3 PAPSS2 PAQR6 PAQR8 PARD6G PARP6 PARS2 PAX1 PAX6 PAX7 PCBD2 PCDH12 PCDH8 PCDHA4 PCDHA8 PCDHA9 PCDHB13 PCDHB4 PCLO PCYOX1L PCYT1B PDCD4 PDE4A PDE6A PDGFA PDGFB PDIA4 PDPN PDYN PEBP4 PECAM1 PELI2 PEX6 PFKFB3 PFKFB4 PGAM1 PGAP6 PGF PHEX PHF7 PHLDA1 PHLDA2 PHLDA3 PHLDB2 PIGL PIK3IP1 PILRA PIM2 PIR PITPNC1 PITPNM1 PITX1 PKNOX2 PLA2G4B PLA2G4C PLAC8L1 PLAU PLB1 PLBD1 PLCB3 PLEK2 PLEKHF2 PLEKHH1 PLEKHM3 PLIN4 PLIN5 PLOD1 PLS1 PLSCR1 PLVAP PLXDC1 PMFBP1 PNCK PNISR PNMA3 PNP PNPLA1 PODXL2 POFUT4 POGLUT2 POLD1 POLD2 POLE4 POLR1G POLR3D POLR3GL POMGNT2 POP5 POU2F2 POU2F3 POU5F1B PPIB PPIL6 PPIP5K1 PPP1R16B PPP1R1C PPP1R3C PPP1R9B PPP2R3A PPP3CC PPTC7 PRAC1 PRAG1 PRAM1 PRDM14 PRDM5 PRDX1 PRELP PREP PRH1 PRKCG PRKCH PRKCZ PRKN PRMT8 PROCR PROM1 PRRG4 PRSS23 PRSS27 PRSS3 PSD2 PSD3 PSD4 PSMB5 PSMC3 PSMD13 PSMD4 PSTK PTGR2 PTGS2 PTH1R PTMS PTPN18 PTPRT PTRH1 PWWP2B PXMP2 PYCR1 PYGL QTRT1 RAB26 RAB29 RAD23A RAD54L RAD9B RADIL RAI14 RAMP1 RANBP3L RANGAP1 RAPSN RASAL1 RASL12 RBBP6 RBM10 RBM14-RBM4 RBM3 RBM43 RBM4B RBMXL1 RBPMS2 RCC1 RCOR2 RDH16 RECK RECQL4 REL REM2 RFFL RFLNA RFTN1 RGL2 RGN RGS17 RGS19 RGS4 RHBDF2 RHBDL1 RHOBTB2 RHOBTB3 RIBC1 RIBC2 RIDA RIMBP2 RIMBP3 RIMBP3B RIMBP3C RIMS4 RIPPLY2 RMND5B RNASEH2C RNASEL RND1 RND3 RNF133 RNF148 RNF212 RNPC3 ROGDI ROR1 RP1L1 RPAP1 RPGRIP1 RPL36A RPP25L RRAS RRP12 RRP7A RRP9 RRS1 RSPH1 RSPH4A RTL5 RTN4R RTP5 RUFY4 RUNDC3A RUNX3 RUSC1 S100A10 S100A11 S1PR3 S1PR5 SAG SAMD1 SAPCD1 SAXO4 SCD SCG3 SCGB2B2 SCN1A SCNN1D SCNN1G SCTR SCUBE2 SCX SDC2 SDF2L1 SDSL SELENOM SELENOP SELENOW SEMA3B SEMA3F SEMA4F SEMA5B SEMA6B SERF2 SERPINB13 SERPINB2 SERPINH1 SERTAD1 SETBP1 SGIP1 SGK2 SGMS2 SH3RF3 SH3TC2 SHF SHISA2 SHISAL1 SHMT2 SHROOM2 SIAE SIGLEC15 SIPA1L2 SKA3 SKOR1 SLC12A4 SLC16A13 SLC16A2 SLC16A3 SLC20A1 SLC22A4 SLC25A1 SLC25A11 SLC25A19 SLC25A21 SLC25A39 SLC25A4 SLC27A3 SLC27A4 SLC2A4 SLC2A6 SLC33A2 SLC36A4 SLC39A11 SLC39A14 SLC41A1 SLC43A2 SLC44A1 SLC45A2 SLC4A2 SLC4A5 SLC52A2 SLC6A16 SLC6A4 SLC6A8 SLC7A10 SLC7A11 SLC7A7 SLC7A8 SLC9B1 SLCO1C1 SLCO4A1 SLITRK1 SMARCE1 SMCO4 SMKR1 SMR3B SNAP25 SNPH SNRNP25 SNRPB SNTG2 SNX24 SOST SOSTDC1 SOWAHD SOX15 SP6 SP7 SPAG8 SPC24 SPIN4 SPINK5 SPMIP4 SPMIP6 SPP1 SPR SPRED1 SPRY1 SPTBN4 SQSTM1 SRC SREK1 SRSF5 SSTR5 ST6GALNAC4 STAC STAC3 STARD5 STIP1 STRA6 STRADA STRIP2 STUM STX1B STYXL1 SUMO4 SV2C SVEP1 SYBU SYCP1 SYCP2L SYN1 SYNJ2 SYT11 SYT12 SYTL1 TAC3 TAF1A TAF4B TAF7L TAFA2 TAGLN TAGLN3 TALDO1 TAMALIN TANGO2 TAS2R19 TAS2R30 TAS2R31 TBC1D1 TBC1D8B TBCE TBX15 TCEAL1 TCF7 TCP11L1 TCP11L2 TEKTIP1 TENM3 TFAP2E TFDP2 TGFA TGFBI THAP8 THEM6 THNSL1 THY1 TIGD1 TIGIT TIMP4 TK1 TKT TLE1 TLE2 TLE4 TLL1 TLN2 TLR5 TLR7 TLX2 TM7SF3 TMBIM4 TMC6 TMCC2 TMEFF1 TMEM106B TMEM106C TMEM117 TMEM119 TMEM132A TMEM141 TMEM144 TMEM161A TMEM17 TMEM170B TMEM178B TMEM192 TMEM220 TMEM256 TMEM269 TMEM38A TMEM38B TMEM51 TMEM54 TMEM59L TMEM71 TMEM74 TMEM79 TMEM86A TMPRSS5 TMPRSS9 TMSB15A TMSB4X TMT1B TMTC2 TMUB1 TNF TNFRSF13C TNFRSF1A TNFRSF21 TNFRSF9 TNNT1 TNRC6C TONSL TP53AIP1 TP63 TP73 TPH1 TPI1 TPM1 TPRG1 TPST1 TRABD2A TRADD TRAF2 TRAF3IP3 TRAF4 TRAM1L1 TRHDE TRIM46 TRIM54 TRIM69 TRIML2 TRMT1L TRNP1 TRPM6 TRPT1 TSC22D3 TSEN54 TSHZ3 TSPOAP1 TSPYL2 TSPYL4 TTC32 TTC34 TTC9 TTLL12 TTLL3 TTLL6 TTLL7 TUBB2B TWF2 TXNDC5 TXNIP TYRO3 UBAP1L UBASH3B UBE2S UBE2V1 UCHL1 UGDH UGGT1 UGT3A1 UNC5A UNC5CL UNC79 UNC80 UNCX UPB1 UPF3A USF3 USP28 VAMP2 VASH1 VASP VAX1 VMAC VSNL1 VWA1 VWA3A VWCE WBP1L WDR77 WIPF3 WNT11 XDH XRCC3 YEATS2 YJEFN3 YPEL2 YPEL3 YPEL5 ZAR1 ZBED3 ZBTB12 ZBTB45 ZBTB8B ZC2HC1C ZC3H11A ZC3H6 ZDHHC14 ZDHHC16 ZDHHC22 ZFHX2 ZFP42 ZFP69B ZFYVE19 ZHX1-C8orf76 ZIM2 ZKSCAN3 ZMAT4 ZNF221 ZNF229 ZNF23 ZNF239 ZNF385A ZNF491 ZNF528 ZNF536 ZNF560 ZNF572 ZNF607 ZNF626 ZNF630 ZNF667 ZNF691 ZNF692 ZNF737 ZNF775 ZNF776 ZNF782 ZNF843 ZNHIT2 ZP3 ZSCAN20 ZSCAN22 ZSWIM3 ZSWIM4 ZWINT ZYX
Column: 13046_2024_3093_MOESM1_ESM.xlsx-doxorubicin_magrolimab_vs_magro-ID

Paper: PMC11238356
